Paper: PMC8882720
Source: Rummagene, which extracts columns of genes from supplementary tables. Genes are given as human symbols even where the study used another organism, and not in the table's order.

Column: 10565_2022_Article_9703.nxml--Antibodies
Caption: were extracted and separated using a nuclear and cytoplasmic protein extraction kit (KeyGEN BioTECH, KGP**1**)  Information of antibodiesAS3MTNLRP3WableibioNLRC4AIM2ASCPro-caspase-1Caspase-1 p20Pro-IL-1βIL-1βAktp-AktGSK3βp-GSK3βMETTL3METTL14YTHDF1YTHDF2IGF2BP1IGF2BP2ALKBH5FTO
Genes (12): AIM2, ALKBH5, AS3MT, FTO, IGF2BP1, IGF2BP2, METTL14, METTL3, NLRC4, NLRP3, YTHDF1, YTHDF2
